Paper: PMC12143990 (part 1 of 4)
Gene lists read by software from the paper's tables and supplementary files (Rummagene). Names were converted to human gene symbols, whatever the organism studied; row order is not kept.

Column: 401_2025_Article_2901.nxml-Table_2-Gene_name; 401_2025_2901_MOESM2_ESM.xlsx-S24-Table_S24_Evidence_of_relationship_of_the_30_candidate_cryptic_splicing_events_with_TDP-43_loss_of_function
Genes (24): ADAM23, ARHGAP32, AUH, CATSPERZ, CHRM3, DLG3, DOCK3, FARSB, GRIP2, MLXIPL, MYL5, NAT14, NCKAP5L, PCNX2, PLCH1, PLEKHA6, PPP1R3F, PTP4A3, PYROXD2, SLCO1C1, STMN2, TMEM125, WDR17, ZBED11

Column: 401_2025_2901_MOESM2_ESM.xlsx-S7-Unnamed_1
Genes (399): AARS1, ABCC10, ABHD12, ABR, ACAP3, ACBD7, ACTL6B, ADAM11, ADAM15, ADGRB2, AIFM3, AKIP1, AKIRIN1, AKR7A2, ANAPC11, ANK2, ANKRD6, ANLN, ANTKMT, AP1B1, AP3S1, ARF3, ARHGAP21, ARHGAP32, ARL8B, ARMC10, ARRB2, ART3, ASL, ASPH, ASPSCR1, ATP1B3, ATP5MC2, AXIN1, AZIN1, B3GAT1, BACC1, BAIAP2, BCAS1, BET1, BEX4, BIN1, BLOC1S1, BRD10, BRSK1, BRSK2, BRWD1, BSCL2, C19orf53, CABP1, CACNA1A, CACYBP, CAMK2B, CAMLG, CARMIL2, CARNS1, CCDC136, CCDC82, CCNQ, CDC14B, CDK18, CDK5, CEP68, CERS1, CHADL, CHD6, CHN2, CIRBP, CKB, CLASP2, CLASRP, CLBA1, CLDND1, CLIP2, CLSTN1, CLTA, CLTC, CNDP2, CNTN2, COLEC12, COMMD4, COMMD6, COPB1, COPB2, COX20, CPNE6, CRLS1, CTDSP2, CTNNA2, CYRIB, DAAM2, DAP3, DCTN1, DCTN3, DGCR6, DGCR6L, DHRS12, DIMT1, DIPK1B, DLG1, DMTN, DNAJC17, DNAJC19, DNM1, DST, DTNA, EFHD2, EMID1, EPB41L1, EPB41L3, ERLEC1, ERLIN2, ETNPPL, EVL, EWSR1, FAIM2, FAM107A, FAM131A, FAM168A, FAM20C, FBXO2, FBXO44, FCF1, FCGR3A, FCHO1, FIS1, FMNL1, FPGS, FXYD1, FYN, GAS2L1, GATD1, GLS2, GLYR1, GNAS, GRIN1, GSN, GTF2H2, GTF2H2C, GTF2H5, GTF2I, GTF3A, GUK1, HBA1, HBB, HCFC1R1, HDAC3, HEMK1, HIGD1A, HIGD1B, HLA-A, HM13, HNRNPA1, HNRNPC, HNRNPD, HNRNPM, HSD17B14, HSF4, HSPH1, IFT22, ILF3, ILK, ILRUN, ISOC2, ITM2A, JOSD2, KAT2B, KAT5, KCNN1, KCTD17, KIF1A, KLC1, KLHL22, KNDC1, LAMTOR4, LIPE, LMTK1, LPIN1, LRRC32, LRRC4B, LRRC75B, LTAP1, LZTS3, MACROH2A1, MAP4K4, MAPK11, MAPK3, MARK4, MARS1, MAZ, MBD1, MBD3, MBP, MCRIP2, MED12L, MEF2D, METTL26, MFSD12, MIA2, MIB2, MID1IP1, MKNK2, MLXIPL, MOG, MPND, MRPL20, MRPL38, MRPS5, MT3, MTFR1L, MTG1, MXI1, MYL5, MYL6, MYOT, NADK, NAP1L4, NAT14, NAV1, NBPF14, NBPF8, NDRG2, NDUFAF1, NDUFS8, NEDD8, NEK1, NFIX, NHERF2, NMNAT2, NOP56, NOTCH1, NOTCH2NLA, NPIPA9, NRXN2, NRXN3, NUBP2, OARD1, OBSL1, P3H4, PAX6, PCBP2, PCDHGC3, PDAP1, PDLIM2, PDZD4, PET100, PEX19, PFKP, PGAP2, PHC1, PHC2, PHF2, PHLDB1, PICALM, PIGX, PIKFYVE, PIP4P2, PIP5K1C, PLD3, PLEKHA6, PLEKHB1, PLP1, PMF1-BGLAP, PMP2, PNKD, POLB, POLE4, POLR3GL, POT1, PPIL1, PPP1R12C, PPP1R1A, PRCP, PRKCSH, PRODH, PRPF40A, PSMA3, PSMB10, PTP4A3, RAN, RANBP3L, RANGAP1, RAP1GAP, RASA4, RASGRF1, RASIP1, RBM3, RBM39, RELL2, RPAIN, RPL24, RPL41, RPS12, RPUSD1, RRP15, S100A13, SAMD4A, SARS1, SAT2, SCARA3, SEM1, SEMA4D, SEPTIN10, SEPTIN8, SEPTIN9, SERP2, SERPINF1, SF3A3, SH3BGR, SHTN1, SLC25A40, SLC39A11, SLC39A13, SLC66A1, SLC66A2, SLC75A1, SLC9A7, SLCO1A2, SLCO1C1, SLTM, SMARCD3, SNORC, SNRPC, SNX22, SOD1, SRCIN1, SRGAP3, SRPK2, SRSF1, SRSF7, SSBP3, SSBP4, ST18, ST3GAL5, ST6GALNAC6, STARD10, STK25, STMN2, STMN4, STOML1, STRIP1, STX2, SWI5, SYAP1, SYNE1, SYNGAP1, SYNGR2, TAF15, TBC1D17, TBC1D3D, TBK1, TCEAL4, TESK1, TESPA1, TFEB, TGFB3, THEMIS, TIAL1, TJAP1, TLE4, TLE5, TMEM14B, TMEM254, TMEM259, TNFSF12, TNK2, TNXB, TOM1L2, TOMM40L, TPD52L1, TPM2, TRAF7, TRAPPC1, TSC22D4, TTC3, TUG1, UBAC2, UBAP2L, UBL5, UPF3A, UTP18, VKORC1, VPS39, VWA1, WBP1, WDR91, YIPF2, YKT6, YWHAE, ZBED11, ZBTB7A, ZDHHC6, ZDHHC8, ZMIZ2, ZNF415, ZNF605, ZNF692, ZNF721, ZSWIM8

Column: 401_2025_2901_MOESM2_ESM.xlsx-S9-Unnamed_1
Genes (2438): AAGAB, AAK1, AARS1, ABAT, ABCB9, ABCC5, ABCC8, ABCD4, ABCE1, ABCF3, ABHD10, ABHD12, ABHD14A-ACY1, ABHD14B, ABHD17A, ABI1, ABI2, ABLIM1, ABLIM2, ABLIM3, ABR, ACAA1, ACAA2, ACAD8, ACAD9, ACAP3, ACAT1, ACBD4, ACBD7, ACD, ACLY, ACO1, ACOT13, ACOT7, ACOT8, ACOT9, ACSBG1, ACSL6, ACTL6B, ACTN1, ACTN4, ACTR1B, ACTR2, ACTR3B, ACVRL1, ACYP1, ACYP2, ADAM11, ADAM15, ADAM22, ADAP1, ADAR, ADARB2, ADCY2, ADCYAP1R1, ADD1, ADD3, ADGRB2, ADGRB3, ADGRL1, ADGRL2, ADGRL3, ADIPOR1, ADK, ADORA1, ADRA1B, ADSL, AFAP1L2, AFDN, AFMID, AFTPH, AGAP1, AGAP2, AGAP3, AGFG1, AGPAT4, AGRN, AHCYL2, AHI1, AHNAK, AIFM1, AIFM3, AK1, AK2, AKAP11, AKAP17A, AKAP9, AKIP1, AKNA, AKR1A1, AKT3, ALDH5A1, ALDOA, AMN1, AMPD2, AMPH, AMZ2, ANAPC11, ANAPC15, ANAPC5, ANGEL2, ANK1, ANK2, ANK3, ANKDD1A, ANKRD13D, ANKRD17, ANKRD36C, ANKRD37, ANKRD39, ANKRD6, ANKRD65, ANKS1A, ANKS1B, ANKS3, ANKS6, ANKZF1, ANLN, ANO10, ANO8, ANXA11, ANXA6, ANXA7, AOPEP, AP1AR, AP1B1, AP1S2, AP2A1, AP2B1, AP3B1, AP3B2, AP3D1, AP3S1, AP4B1, AP5Z1, APBA2, APBB1, APBB3, APC, APC2, APLP1, APLP2, APOL2, APOO, APP, APRT, AQP4, ARF3, ARFGAP1, ARFIP1, ARHGAP12, ARHGAP17, ARHGAP21, ARHGAP23, ARHGAP32, ARHGAP33, ARHGAP39, ARHGAP44, ARHGDIG, ARHGEF10, ARHGEF10L, ARHGEF11, ARHGEF12, ARHGEF17, ARHGEF2, ARHGEF25, ARHGEF4, ARHGEF7, ARHGEF9, ARID1B, ARL17B, ARL2, ARL3, ARL8B, ARMC10, ARMC6, ARMCX2, ARMCX5-GPRASP2, ARNT2, ARPC4, ARPC5L, ARPP19, ARRB1, ARRB2, ARSB, ART3, ARVCF, AS3MT, ASAP1, ASH2L, ASIC3, ASPH, ASPHD1, ASPNAT, ASPSCR1, ASS1, ATAD3A, ATAT1, ATCAY, ATG13, ATG16L1, ATG9A, ATL1, ATL2, ATN1, ATP11A, ATP11B, ATP13A2, ATP1A1, ATP1B1, ATP1B3, ATP2A2, ATP2B1, ATP2B2, ATP2B4, ATP5F1C, ATP5MC2, ATP5MF, ATP5MK, ATP5PF, ATP6V0A1, ATP6V0B, ATP6V0C, ATP6V1C1, ATP6V1H, ATP8A1, ATP9B, ATXN1, ATXN2, ATXN2L, ATXN7L3, AUH, AXIN1, AZIN1, B3GALNT1, B3GAT1, B9D1, BABAM1, BAD, BAG6, BAHCC1, BAIAP2, BAK1, BANP, BAP1, BAX, BBC3, BBOX1, BBX, BCAN, BCAS1, BCAS2, BCAS3, BCAS4, BCAT2, BCCIP, BCL2L1, BCL7A, BCL7B, BCLAF1, BCR, BCS1L, BDH1, BEGAIN, BEND6, BEX2, BEX4, BHLHE40, BICDL1, BICRA, BID, BIN1, BIN3, BLOC1S1, BLTP1, BMS1, BOD1L1, BOLA2-SMG1P6, BORCS8, BRAT1, BRD10, BRD2, BRD3OS, BRD7, BRD8, BRF1, BRINP2, BRSK1, BRSK2, BSCL2, BTBD10, BTBD2, BTBD3, BUD23, C11orf24, C12orf76, C19orf25, C1D, C1QTNF1, C1R, C1orf174, C2CD2L, C2CD5, C2orf76, C4B, C6orf89, CA11, CABIN1, CABLES1, CACNA1A, CACNB1, CACNB3, CADM1, CADPS, CADPS2, CALCOCO2, CALM3, CALML4, CALU, CAMK1D, CAMK2A, CAMK2B, CAMK2D, CAMK2G, CAMK2N1, CAMKK2, CAMSAP1, CAMSAP2, CAMTA1, CAMTA2, CAPN1, CAPRIN2, CAPZB, CARM1, CARMIL1, CARMIL2, CARMIL3, CARS2, CASK, CASKIN1, CAST, CBARP, CBX7, CC2D1B, CCDC106, CCDC107, CCDC112, CCDC124, CCDC136, CCDC149, CCDC159, CCDC163, CCDC24, CCDC25, CCDC32, CCDC74A, CCDC82, CCDC85A, CCDC9, CCDC91, CCDC92, CCM2, CCND3, CCNDBP1, CCNH, CCNI, CCNL1, CCNL2, CCNQ, CCP110, CCPG1, CCS, CCSER2, CCT6A, CCT7, CD200, CD4, CD47, CD59, CD63, CD9, CD99L2, CDC16, CDC25B, CDC42, CDC42BPA, CDC42BPB, CDC42SE1, CDIP1, CDK10, CDK11A, CDK11B, CDK16, CDK5, CDK5RAP1, CELF2, CELSR2, CENATAC, CENPS-CORT, CENPX, CEP170, CEP170B, CEP68, CERS4, CERS5, CERT1, CES2, CES4A, CFAP276, CFC1, CFC1B, CHADL, CHD3, CHL1, CHMP3, CHN1, CHN2, CHORDC1, CHPT1, CHSY1, CHURC1, CIAO2B, CIB1, CIBAR1, CINP, CIRBP, CIT, CIZ1, CKAP5, CKLF, CKMT1B, CKS1B, CLASP1, CLASP2, CLDN11, CLDND1, CLEC16A, CLIP1, CLIP2, CLMB, CLNS1A, CLPTM1, CLPTM1L, CLPX, CLSTN1, CLSTN3, CLTA, CLTB, CMC1, CMC2, CMPK1, CMSS1, CNIH1, CNN3, CNNM2, CNNM3, CNOT12, CNOT2, CNOT6, CNOT9, CNPY3, COA1, COA5, COBL, COG4, COL16A1, COLEC12, COMMD6, COMMD7, COMMD9, COMT, COPRS, COPS3, COPS5, COPS7A, COQ10B, COQ8B, COX14, COX20, COX4I1, COX5A, COX7C, CPEB2, CPEB4, CPLX2, CPNE1, CPNE6, CPSF1, CPSF4, CPSF7, CPT1C, CRACDL, CREB3, CREBZF, CRELD1, CREM, CRIM1, CRIP2, CRK, CRTAC1, CRTC1, CRTC2, CRYL1, CRYZL1, CS, CSAD, CSGALNACT2, CSNK1A1, CSNK1D, CSNK1E, CSNK1G3, CSPG5, CTBP2, CTIF, CTNNA1, CTNNA2, CTNNAL1, CTNNB1, CTNNBIP1, CTNND1, CTNND2, CTSB, CTSD, CTTN, CTTNBP2, CTXN2, CUL1, CUTA, CYB5D2, CYFIP2, CYLD, CYRIB, CYTH2, CZIB, DAAM2, DAB2IP, DAD1, DALRD3, DAZAP1, DBN1, DBNDD2, DCAF6, DCLK1, DCLK2, DCP1B, DCTD, DCTN1, DCTN2, DCTN3, DCTN4, DCTN5, DCUN1D2, DCUN1D5, DDA1, DDB2, DDHD1, DDRGK1, DDTL, DDX10, DDX39A, DECR2, DEMA1, DENND1A, DENND4A, DENND5A, DERL2, DGCR6L, DGKZ, DGUOK, DHPS, DHRS12, DHX30, DHX36, DHX58, DIAPH1, DIO2, DLG1, DLG2, DLG3, DLG4, DLGAP1, DLGAP4, DMAP1, DMPK, DMRTC1B, DMTN, DMXL2, DNAAF11, DNAAF2, DNAJB12, DNAJB2, DNAJC13, DNAJC17, DNAJC19, DNAJC4, DNAJC5, DNAJC6, DNAJC7, DNAJC9, DNASE1L1, DNM1, DNM1L, DNM2, DNM3, DOCK1, DOCK10, DOCK11, DOCK3, DOCK4, DOCK7, DOCK9, DOP1A, DPF2, DPH1, DPM1, DPP7, DPP8, DPY19L4, DPY30, DPYSL2, DPYSL4, DST, DTNA, DTNB, DTNBP1, DTX3, DTYMK, DUS4L-BCAP29, DUSP11, DVL1, DYM, DYNC1H1, DYNC1I1, DYNC1I2, DYNC2I2, DYNLL1, DYNLRB1, DYNLRB2, DYRK4, DZIP1, DZIP3, EBPL, ECHDC1, ECHS1, EEF1D, EFHD2, EFR3B, EGFL7, EGLN3, EHBP1, EHMT1, EHMT2, EIF2S2, EIF3C, EIF3D, EIF3I, EIF4A1, EIF4A2, EIF4B, EIF4E2, EIF4E3, EIF4G1, EIF4G2, EIF4G3, EIF5, EIF5A, EIPR1, ELAPOR2, ELAVL3, ELFN2, ELMO1, ELOC, ELP6, EMC2, EMC3, EMC8, EMCN, EMID1, EML1, EML2, ENAH, ENC1, ENKD1, ENO2, ENSA, ENTPD2, ENTPD6, ENTREP3, EOLA1, EPB41L1, EPB41L2, EPB41L3, EPC2, EPDR1, EPHB6, EPM2A, EPN1, EPRS1, EPS15L1, ERBB3, ERC1, ERCC1, ERGIC3, ERI3, ERLEC1, ERLIN2, ESRRA, ESYT2, ETFA, ETFRF1, ETNPPL, ETS2, EVI5, EVI5L, EVL, EWSR1, EXD2, EXD3, EXOC1, EXOC3, EXOC6B, EXOC7, EXOSC10, EXOSC3, FABP5, FADS3, FAHD2B, FAIM, FAM107A, FAM120AOS, FAM120B, FAM131A, FAM131B, FAM131C, FAM13B, FAM13C, FAM149A, FAM162B, FAM168A, FAM174A, FAM178B, FAM184A, FAM193B, FAM199X, FAM20C, FAM219B, FAM228B, FAM241B, FAM3A, FAM47E-STBD1, FAM53C, FARSB, FASTK, FASTKD4, FAT1, FBL, FBLN5, FBXL6, FBXO17, FBXO2, FBXO25, FBXO3, FBXO31, FBXO8, FBXO9, FBXW11, FBXW7, FCF1, FCHO1, FCHSD2, FDPS, FERRY3, FEZ2, FGFR1, FGFR1OP2, FHIP1B, FHL1, FHOD3, FIS1, FKBP15, FKRP, FLCN, FLNA, FLOT1, FLOT2, FLYWCH1, FMN2, FMNL1, FMNL2, FNBP1, FOXP1, FOXRED1, FRMD4A, FRMD5, FRY, FSCN1, FTCD, FUBP1, FUBP3, FUS, FUZ, FXYD6, FYN, FYRD1, FYTTD1, G3BP2, G6PC3, GAB1, GABARAP, GABARAPL2, GABBR1, GAK, GALNT8, GALNT9, GANAB, GANC, GAP43, GARNL3, GAS2L1, GAS7, GATAD2A, GATD1, GATD3, GBA1, GBF1, GCDH, GCSH, GDAP1, GDPD5, GEMIN8, GGA1, GGCT, GGT5, GGT7, GIGYF1, GIPC1, GIT1, GIT2, GJB6, GLRX, GLRX3, GLS, GLYR1, GMDS, GMFG, GMPR, GMPR2, GNAI2, GNAO1, GNAS, GNG4, GNL1, GNPDA1, GNPDA2, GOLGA3, GOLGA4, GOLGA7B, GOLM1, GOLPH3L, GOLT1B, GOSR2, GPAT4, GPATCH4, GPBP1, GPC1, GPHN, GPM6B, GPR108, GPR137, GPR162, GPS1, GPSM1, GPSM2, GPX4, GRAMD1A, GRAMD1B, GRB10, GRB14, GRIA1, GRIA2, GRIA3, GRIK1, GRIK5, GRIN1, GRIPAP1, GRK2, GRK6, GRSF1, GSDME, GSE1, GSN, GSTM3, GSTO1, GTF2H2, GTF2H2C, GTF2H5, GTF2I, GTF2IRD2, GTF3A, GTF3C1, GTPBP10, GUK1, GYG1, GZF1, H2AZ2, HACE1, HAUS7, HBA1, HBS1L, HCFC1R1, HDAC10, HDAC7, HDAC8, HDGF, HDGFL2, HDLBP, HEMK1, HERC1, HERC4, HEXA, HID1, HIGD1B, HIKESHI, HINFP, HLA-B, HLA-DRB1, HM13, HMGB1, HMGCL, HMGCLL1, HMGN1, HMGN3, HNRNPA2B1, HNRNPC, HNRNPD, HNRNPH1, HNRNPK, HNRNPLL, HNRNPM, HP, HPCA, HPCAL1, HPS1, HR, HRAS, HS1BP3, HS6ST1, HSD11B1L, HSD17B12, HSD17B4, HSD17B6, HSD17B7, HSF4, HSPA12A, HSPA12B, HSPBP1, HSPH1, HTATIP2, HTRA2, HUWE1, HVCN1, IARS1, ICE1, ICMT, IDH3B, IDI1, IDS, IFFO1, IFFO2, IFT22, IFT25, IFT38, IFT46, IFT52, IFT57, IGSF11, IL11RA, IL17RB, IL17RC, IL32, ILF3, ILK, ILKAP, ILRUN, IMMP1L, INCENP, INF2, ING4, INIP, INO80C, INO80E, INPP4A, INPP5A, INPP5F, INPPL1, INSIG1, INTS10, INTS11, INTS12, IP6K2, IPO13, IQCE, IQCJ-SCHIP1, IQSEC1, IQSEC2, IRF3, ISCU, ITGA3, ITGAE, ITGB1BP1, ITGB3BP, ITGB4, ITM2C, ITPA, ITPKA, ITPRID2, ITSN1, ITSN2, JADE2, JAKMIP1, JAKMIP2, JDP2, JMJD1C, JMJD4, JOSD2, KANSL3, KARS1, KAT2B, KAT5, KCNAB2, KCNC3, KCNC4, KCNIP2, KCNK1, KCNMA1, KCNN1, KCNQ2, KCTD17, KCTD5, KDM1A, KDM2B, KDM4B, KHDRBS3, KIAA0232, KIAA0319L, KIAA0408, KIAA0513, KIAA1191, KIDINS220, KIF13A, KIF1A, KIF1B, KIF1C, KIF21A, KIF21B, KIF3A, KIF6, KIFAP3, KIFC2, KIFC3, KLC1, KLC2, KLF13, KLHDC4, KLHDC9, KLHL21, KLHL22, KLHL23, KLHL24, KLRC2, KMT2C, KMT2E, KNDC1, KPNA2, KRABD4, KSR1, KTN1, KYAT3, L1CAM, LAMP2, LAMTOR3, LAMTOR4, LANCL1, LARP1, LAS1L, LDB1, LDB2, LDHD, LDLRAD4, LENG8, LETMD1, LGALS8, LGI1, LHFPL3, LHPP, LIMCH1, LIMK1, LIMK2, LIN37, LINGO1, LIPA, LMAN2L, LMO3, LMO7, LMTK1, LMTK3, LOC102723553, LOC102724023, LOC102724594, LOC728743, LOC730098, LPIN1, LPIN2, LRCH3, LRP4, LRP8, LRPPRC, LRRC20, LRRC24, LRRC28, LRRC61, LRRC75B, LRRCC1, LRRFIP1, LRRFIP2, LRRK2, LRSAM1, LSAMP, LSM14B, LSM2, LSM4, LSM5, LSM7, LTA4H, LTAP1, LTBP4, LTO1, LUC7L3, LY6E, LY6H, LYNX1, LYRM1, MACF1, MACIR, MACROD1, MAD1L1, MAD2L1BP, MADD, MAFF, MAGED1, MAGED2, MAGED4B, MAGI1, MAGI2, MAN2C1, MAOB, MAP2, MAP2K1, MAP2K2, MAP2K5, MAP3K10, MAP3K7, MAP4, MAP4K4, MAP4K5, MAP7, MAP7D1, MAPK10, MAPK12, MAPK14, MAPK3, MAPK8, MAPK8IP3, MAPK9, MAPRE2, MAPRE3, MAPT, MARCHF2, MARCHF8, MARK1, MARK2, MARK3, MARK4, MARS1, MAST2, MAST3, MASTL, MATR3, MAVS, MAX, MBD1, MBD3, MBNL2, MBP, MCAM, MCCC1, MCF2L, MCFD2, MCRIP2, MCRS1, MCTS1, MDH1, ME3, MEA1, MEAF6, MECR, MED18, MED22, MED24, MED27, MEF2A, MEF2C, MEF2D, MEGF8, MEIS2, MEIS3, METTL26, METTL4, METTL5, METTL6, MFF, MFN2, MFSD12, MFSD6, MGAT1, MGAT5B, MGLL, MGRN1, MGST2, MIB2, MICAL3, MICOS13, MICU2, MICU3, MID1IP1, MIEF1, MIER1, MIER2, MIF4GD, MINDY3, MINK1, MISO1, MITD1, MKKS, MKRN1, MLF2, MLLT1, MLLT6, MLST8, MMAB, MMP24OS, MMS19, MNT, MOGS, MOK, MON1A, MORF4L1, MORF4L2, MPDZ, MPPED1, MPRIP, MPST, MPV17, MPZL1, MRAS, MRFAP1, MRPL1, MRPL10, MRPL18, MRPL2, MRPL20, MRPL21, MRPL33, MRPL37, MRPL4, MRPL44, MRPL47, MRPL49, MRPL52, MRPL55, MRPL9, MRPS10, MRPS11, MRPS18B, MRPS18C, MRPS22, MRPS28, MRPS33, MRPS5, MRTFA, MRTO4, MSI2, MSL3, MSRA, MT3, MTA1, MTFR1L, MTG1, MTHFD1, MTMR1, MTMR12, MTMR3, MTMR6, MTO1, MTREX, MTSS1, MVD, MXRA7, MYADM, MYBPC1, MYG1, MYH14, MYH9, MYL12A, MYL5, MYL6, MYO18A, MYO1B, MYO5A, MYO6, MYOM2, MYOT, MZT2B, N4BP2L1, NAAA, NAB2, NABP2, NACC1, NADK, NAE1, NAGLU, NAGPA, NAIP, NAP1L1, NAP1L4, NAPB, NARF, NAT10, NAT9, NAV1, NAV2, NBL1, NBN, NBPF1, NBPF12, NBPF26, NBR1, NCAM1, NCBP2, NCDN, NCKAP1, NCOR2, NDEL1, NDRG2, NDRG3, NDRG4, NDST1, NDST2, NDUFAF3, NDUFAF6, NDUFB7, NDUFS2, NDUFS8, NDUFV1, NECAB2, NECAB3, NECAP2, NECTIN3, NEDD8, NEK1, NEK11, NEK6, NELFCD, NEMF, NEO1, NEURL4, NF1, NF2, NFASC, NFE2L1, NFIX, NFS1, NHERF2, NICN1, NIM1K, NIN, NIPA1, NIPA2, NIPSNAP1, NIPSNAP3B, NISCH, NKAIN2, NKAIN4, NLGN2, NLGN3, NME2, NME4, NMT2, NNAT, NOC2L, NOL4L, NOP56, NOP58, NOSIP, NOTCH1, NOTCH2NLA, NOVA1, NPAS2, NPDC1, NPIPA9, NPL, NPM2, NPTN, NQO2, NR1H3, NR4A1, NRBP1, NRCAM, NRG2, NRN1, NRSN1, NRSN2, NRXN1, NRXN2, NSA2, NSF, NSFL1C, NSG1, NSL1, NSMCE2, NSMCE4A, NSMF, NT5C3B, NTAN1, NTM, NTNG2, NTPCR, NTRK2, NUBP2, NUDT2, NUDT22, NUMA1, NUP214, NUP93, NXPE3, NYAP1, OARD1, OBSL1, OCEL1, OCIAD1, OCRL, OGDH, OGG1, OLA1, OLFM1, OLFM2, OPA1, OPHN1, OSBP2, OSBPL1A, OSBPL9, OSGEP, OXR1, P4HA2, PABIR2, PABPC4, PACRGL, PACS2, PACSIN1, PACSIN2, PAIP1, PAK1, PAK4, PALLD, PALM, PALM2AKAP2, PAM, PAM16, PAN2, PANK3, PANK4, PANX2, PAOX, PARP12, PARP6, PARVB, PAXX, PBRM1, PBX1, PCBP2, PCBP3, PCBP4, PCDH1, PCDHA10, PCDHGC3, PCGF3, PCGF5, PCM1, PCMT1, PCNP, PCP4, PCSK1N, PCYT1B, PDAP1, PDCD10, PDCD2, PDCD6, PDE4B, PDE4DIP, PDE9A, PDHA1, PDLIM2, PDLIM7, PDP1, PDPN, PDZD11, PDZD4, PEAK1, PECAM1, PEG3, PET100, PEX14, PEX19, PEX5, PEX5L, PFDN1, PFDN6, PFKFB3, PFKP, PFN2, PGS1, PHACTR1, PHACTR3, PHAX, PHB2, PHC1, PHC2, PHF14, PHF2, PHF21A, PHKA2, PHKG2, PHLDB1, PICALM, PIDD1, PIGQ, PIGX, PIH1D1, PIK3CB, PIK3R1, PIKFYVE, PINX1, PIP4P2, PIP5K1B, PIP5K1C, PIPOX, PISD, PITPNB, PITPNM1, PKD1, PKIG, PKM, PKN2, PKP4, PLA2G6, PLCB2, PLCD3, PLCG1, PLCH2, PLD3, PLEC, PLEKHA1, PLEKHA5, PLEKHA6, PLEKHB1, PLEKHB2, PLEKHG5, PLEKHM2, PLEKHO1, PLPP1, PLS3, PLSCR4, PLXDC1, PLXNA2, PMPCB, PNCK, PNKD, POC1B, PODXL, POLB, POLD2, POLDIP2, POLE4, POLK, POLL, POLR2F, POLR2H, POLR3GL, POLR3K, POMGNT1, POMGNT2, POP5, PORCN, POT1, PPA2, PPFIA1, PPFIA2, PPFIA3, PPFIBP1, PPIA, PPIE, PPIH, PPIL2, PPIL3, PPIP5K1, PPIP5K2, PPM1K, PPME1, PPOX, PPP1CC, PPP1R12A, PPP1R12B, PPP1R12C, PPP1R15B, PPP1R16B, PPP1R18, PPP1R1A, PPP1R21, PPP1R3F, PPP1R7, PPP2R1B, PPP2R2B, PPP2R2C, PPP2R5A, PPP2R5B, PPP3CA, PPP3CB, PPP3CC, PPP6R1, PPP6R2, PPP6R3, PPRC1, PRCD, PRCP, PRDM2, PRDX6, PREPL, PRKAB1, PRKACB, PRKAR1A, PRKCSH, PRKRA, PRKRIP1, PRMT1, PRMT2, PRMT5, PRODH, PRPF18, PRPF31, PRPF40A, PRR13, PRRC2C, PRRT1, PRUNE2, PRXL2A, PSAP, PSEN2, PSIP1, PSMA3, PSMA5, PSMA7, PSMB1, PSMB5, PSMC3, PSMC6, PSMD1, PSMD10, PSMD13, PSMD2, PSMD4, PSME3IP1, PSMG4, PSPC1, PSTK, PTBP1, PTCH1, PTK2, PTK2B, PTMA, PTMS, PTP4A3, PTPA, PTPRD, PTPRF, PTPRK, PTPRM, PTPRN2, PTPRS, PTPRU, PTRHD1, PTS, PTTG1IP, PUF60, PUM1, PUM2, PXK, PXMP2, PYCR3, QDPR, QTMAN, R3HDM1, R3HDM2, RAB11FIP3, RAB18, RAB2B, RAB3GAP1, RAB3IL1, RAB40B, RAB43, RAB6A, RABEPK, RABGAP1, RABGAP1L, RABGGTB, RAD23A, RAD23B, RAD51C, RAD51D, RAI2, RALGAPA1, RALGDS, RAMP1, RAN, RANBP1, RANGAP1, RAP1GAP, RAP1GAP2, RAP1GDS1, RAPGEF1, RAPGEF2, RAPGEFL1, RARS2, RASA3, RASA4, RASA4B, RASGRF1, RASIP1, RB1CC1, RBFOX2, RBM26, RBM3, RBM39, RBM5, RBMXL1, RBPJ, RBSN, RBX1, RCAN1, RCC1L, RDH5, RDX, REEP3, REEP6, REPS1, REPS2, RETSAT, RFC2, RFFL, RGL1, RGL2, RGN, RGS12, RGS7, RHBDL2, RHOBTB3, RHOC, RHOT1, RIC3, RIC8A, RIF1, RILPL1, RIMS1, RIN3, RIPOR1, RIT1, RMND1, RNASEH2B, RNASEK, RNASET2, RNF10, RNF114, RNF115, RNF130, RNF14, RNF157, RNF167, RNF175, RNF19B, RNF216, RNF220, RNF31, RNF5, RNF8, RNH1, RNPS1, ROBO1, ROCK1, ROGDI, ROM1, RPAIN, RPE, RPH3A, RPL10A, RPL19, RPL22, RPL23, RPL26, RPL26L1, RPL3, RPL34, RPL41, RPL7A, RPL8, RPN2, RPRD2, RPS10, RPS14, RPS24, RPS27, RPS27A, RPS3, RPS6KA4, RPS6KL1, RPS8, RPUSD1, RRAGB, RRP1, RRP8, RSPH1, RSU1, RTF1, RTF2, RTKN, RTN1, RTN3, RTN4, RUBCN, RUFY2, RUFY3, RUNDC3A, RUSC1, RWDD1, RWDD2B, RXRA, RXRB, RYR1, SAC3D1, SAE1, SAMD4B, SAP30BP, SAR1B, SARNP, SARS1, SART1, SAT2, SATB1, SBF1, SC5D, SCAF4, SCAMP3, SCAMP5, SCARB1, SCLY, SCMH1, SCOC, SCP2, SCRIB, SCYL1, SDHA, SDHAF2, SDHAF4, SDR39U1, SEC13, SEC14L1, SEC16A, SEC22C, SEC24C, SEC31A, SEC61A2, SEC61B, SELENOF, SELENOH, SEM1, SEMA4B, SEMA4D, SEMA6A, SEPTIN11, SEPTIN2, SEPTIN6, SEPTIN8, SEPTIN9, SERBP1, SERF1A, SERF1B, SERF2, SERGEF, SERPING1, SERPINI1, SESTD1, SETD5, SETD6, SETD7, SETMAR, SF3A3, SFPQ, SFT2D1, SFXN3, SGCE, SGIP1, SGK1, SGSM2, SGSM3, SH2B1, SH2D3C, SH3BGR, SH3BP2, SH3GLB1, SH3GLB2, SH3KBP1, SH3PXD2A, SHANK1, SHANK3, SHARPIN, SHF, SHISA5, SHROOM1, SHTN1, SIAH1, SIK3, SIL1, SIPA1L1, SIPA1L2, SIRPA, SIRT2, SIRT3, SLAIN1, SLC12A5, SLC15A4, SLC17A5, SLC17A7, SLC1A4, SLC22A17, SLC22A23, SLC24A2, SLC25A14, SLC25A25, SLC25A27, SLC25A3, SLC25A39, SLC27A3, SLC35A1, SLC35D4, SLC35H1, SLC37A4, SLC38A6, SLC39A13, SLC41A3, SLC43A2, SLC44A2, SLC48A1, SLC4A10, SLC4A3, SLC66A2, SLC6A15, SLC75A1, SLC7A1, SLC8A2, SLC9A6, SLC9B2, SLC9D1, SLCO1C1, SLK, SLMAP, SLTM, SMAD2, SMAD7, SMAP1, SMARCA1, SMARCA2, SMARCA4, SMARCB1, SMARCC2, SMARCD3, SMG6, SMG7, SMG9, SMIM11, SMN1, SMN2, SMS, SNAP25, SNAP47, SNAP91, SNCA, SND1, SNPH, SNRNP25, SNRNP70, SNRPD2, SNRPN, SNU13, SNUPN, SNX14, SNX17, SNX19, SNX2, SNX21, SNX22, SNX25, SNX32, SOBP, SOCS7, SOD1, SORBS1, SORBS2, SPACA6, SPACA9, SPAG1, SPAG16, SPAG9, SPATS2, SPEG, SPHK2, SPIDR, SPIN1, SPINDOC, SPINT2, SPIRE1, SPNS2, SPOCK3, SPRED2, SPRY2, SPTAN1, SPTBN2, SPTBN4, SRA1, SRC, SRCAP, SRCIN1, SRGAP2, SRGAP3, SRM, SRP19, SRPK2, SRRM1, SRRM3, SRSF1, SRSF11, SRSF2, SRSF3, SRSF5, SRSF9, SSB, SSBP1, SSBP3, SSBP4, SSR1, ST20-MTHFS, ST3GAL3, ST3GAL5, ST6GALNAC4, ST6GALNAC6, ST7, ST8SIA1, STARD10, STARD4, STAT1, STAU2, STIM1, STIM2, STK24, STK25, STK32C, STK39, STMN2, STMN4, STN1, STPG1, STRADA, STRADB, STRAP, STRBP, STRIP1, STRN4, STUM, STX1A, STX2, STX3, STX4, STX6, STXBP1, SUB1, SUGP1, SUMF2, SUN1, SUN2, SUPT20H, SUPT5H, SUPT6H, SURF4, SUSD4, SYBU, SYMPK, SYNDIG1, SYNE1, SYNGAP1, SYNGR1, SYNGR2, SYNJ1, SYNJ2, SYNPO, SYNRG, SYP, SYT17, SYT7, SYTL2, SZRD1, TAB3, TACC1, TACC2, TADA2A, TAF15, TAF1D, TAF9, TAMALIN, TANGO2, TAOK2, TAPBP, TARBP1, TARP, TARS3, TATDN2, TBC1D1, TBC1D17, TBC1D22A, TBC1D24, TBC1D5, TBC1D9B, TBCE, TCEA1, TCEA2, TCEAL4, TCEAL5, TCF25, TCF3, TCFL5, TCOF1, TCP1, TECR, TEDC1, TERF1, TERF2, TESPA1, TEX2, TFDP2, TFG, THOC7, THRA, THSD1, THTPA, THYN1, TIAM2, TIMM44, TJAP1, TLN1, TLN2, TM2D3, TM6SF1, TMA7, TMED4, TMEM107, TMEM120A, TMEM126B, TMEM130, TMEM132A, TMEM134, TMEM14B, TMEM175, TMEM178A, TMEM184B, TMEM198, TMEM205, TMEM209, TMEM222, TMEM245, TMEM25, TMEM259, TMEM54, TMEM62, TMEM63B, TMEM69, TMEM8B, TMEM9, TMEM91, TMEM9B, TMOD1, TMPO, TNFRSF14, TNFSF12, TNK2, TNNT2, TNPO1, TNPO2, TNRC18, TNRC6A, TNS2, TNXB, TOGARAM1, TOM1L2, TOMM34, TOP1MT, TOP2B, TOR1B, TPCN1, TPD52, TPD52L1, TPD52L2, TPGS2, TPI1, TPM1, TPM3, TPRA1, TPRN, TRA2B, TRAF3, TRAPPC10, TRAPPC12, TRAPPC13, TRAPPC2L, TRAPPC6B, TRAPPC9, TRIM2, TRIM37, TRIM69, TRIM9, TRIO, TRIQK, TRMT2B, TRMT61B, TRO, TRPM2, TRPT1, TRUB2, TSC2, TSC22D1, TSC22D2, TSC22D3, TSC22D4, TSEN2, TSLIG1, TSLIG3C, TSNARE1, TSPAN13, TSPAN31, TSPAN5, TSPAN9, TSPOAP1, TSR3, TSTD1, TTC7B, TTLL5, TTYH3, TUBA1A, TUBB2A, TUBB2B, TUBB4A, TUBG2, TUSC3, TVP23A, TWF1, TWF2, TXNDC11, TXNDC12, TXNDC15, TXNL4A, TYMP, TYRO3, TYSND1, U2AF1, U2AF1L4, U2AF2, UAP1, UBA1, UBAP2, UBAP2L, UBE2B, UBE2D3, UBE2E2, UBE2G1, UBE2J2, UBE2L6, UBE3A, UBE3C, UBFD1, UBL7, UBP1, UBTF, UBXN11, UCHL3, UFD1, ULK3, UNC13B, UNC50, UPF3A, UPP1, UQCR10, UQCRQ, UROD, USH1C, USP11, USP16, USP34, USP5, USP54, UTP23, UXT, VAMP7, VAV2, VDAC3, VEGFB, VEZT, VGLL4, VLDLR, VMA21, VOPP1, VPS13C, VPS26A, VPS26C, VPS29, VPS33B, VPS39, VPS41, VPS4A, VPS53, VPS72, VRK3, VSTM2L, VWA5B2, WAC, WASF3, WASHC1, WBP1, WBP1L, WBP2, WDR13, WDR18, WDR19, WDR47, WDR83, WDR91, WHAMM, WIPI2, WNK1, WNK2, XPO6, XRCC6, YIF1B, YIPF1, YIPF2, YKT6, YPEL3, YPEL4, YPEL5, YTHDC1, YWHAB, YWHAE, YY1AP1, ZBED11, ZBTB18, ZBTB38, ZBTB7A, ZC3H7B, ZC4H2, ZCWPW1, ZDHHC14, ZDHHC16, ZDHHC18, ZDHHC20, ZDHHC3, ZDHHC7, ZDHHC8, ZFAND2A, ZFAND5, ZFAND6, ZFP62, ZFP90, ZFYVE21, ZFYVE27, ZFYVE9, ZMAT5, ZMIZ2, ZMYND19, ZNF135, ZNF189, ZNF207, ZNF250, ZNF316, ZNF32, ZNF365, ZNF384, ZNF385A, ZNF410, ZNF415, ZNF517, ZNF530, ZNF592, ZNF598, ZNF605, ZNF621, ZNF638, ZNF655, ZNF664, ZNF692, ZNF7, ZNF721, ZNF76, ZNF761, ZNF787, ZNF83, ZNF875, ZNF91, ZNG1A, ZNG1B, ZNG1E, ZSCAN18, ZSWIM8, ZSWIM9, ZYX
